Paper: PMC5030693
Source: Rummagene, which extracts columns of genes from supplementary tables. Genes are given as human symbols even where the study used another organism, and not in the table's order.

Column: 41396_2016_BFismej201640_MOESM258_ESM.xls-host_clusters-Unnamed_1
Caption: Supplementary Table 5 (XLS 102 kb)
Genes (480): AADAC, ABAT, ACAA2, ACER1, ACOD1, ACSL3, ACSM3, ACSS1, ACTA1, ACTA2, ACTN4, ADGRE1, ADGRF1, ADGRG5, ADH1A, ADH5, ADIPOQ, ADK, ADRA2A, AIF1, AK4, AKT3, ALDH1A1, ALDH6A1, ANGPT4, AOC3, APAF1, APOBEC1, APOE, AQP1, AREG, ARHGAP30, ARHGDIB, ARID3A, ATP12A, AURKA, BCL3, BIRC5, BMP3, C1QB, C1QC, C2, C3, C4A, CABLES1, CALB2, CAPG, CASP4, CAV1, CAVIN2, CBR3, CCDC3, CCDC93, CCL4, CCL5, CCL7, CCL8, CCN2, CCNA2, CCND1, CCR6, CD14, CD177, CD24, CD274, CD38, CD3D, CD3E, CD3G, CD52, CD53, CD72, CD79A, CD79B, CD9, CDC20, CDC7, CDCA3, CELA1, CES1, CES2, CES3, CFD, CFP, CHGB, CHPT1, CIITA, CLCA4, CLEC4D, CLEC6A, CLEC7A, CLIC5, CLIC6, CLPS, CLU, COL16A1, COL18A1, COL1A2, COL4A1, COL4A5, COL6A1, COL6A3, COL8A1, CORO1A, CPE, CPM, CPN1, CPT1B, CRELD2, CSAD, CSF1R, CSRP1, CTSW, CTSZ, CXCL1, CXCL10, CXCL13, CXCL16, CXCL2, CXCL5, CXCL9, CXCR6, CYBA, CYP27A1, CYP4B1, CYTH4, CYTIP, DBP, DCN, DDAH1, DDC, DDX39A, DIO1, DKK3, DLK1, DNASE1L3, DPEP1, DPT, DUOX2, DUSP6, E2F2, EDN1, EDN2, EIF4A2, ELN, EMB, EML1, ENO1, ENPP5, ENTPD5, ESM1, FARP2, FBN1, FCER1G, FCRL3, FCRLA, FEN1, FERMT2, FHL1, FKBP9, FMO5, FUT2, FUT4, FXYD4, FXYD5, FXYD6, GAB1, GAL, GALNT3, GAS6, GBP2, GBP4, GBP6, GCAT, GCG, GCH1, GDF10, GHR, GMPPB, GNAI1, GPC3, GPD2, GPNMB, GPR171, GPX2, GRP, GSTA1, GSTA2, GSTM1, GUCY1A1, H1-2, H2BC11, H2BC13, H2BC14, H2BC15, H2BC9, H4C8, HDC, HEXB, HK2, HMGCS2, HMGN5, HPGD, HSD17B2, HSPA1A, HSPA1B, HSPA5, HSPB1, HSPH1, ICAM1, IDO1, IFIT2, IFITM1, IFITM3, IFT172, IGDCC4, IL15, IL16, IL18, IL18R1, IL1B, IL33R, INMT, INSL5, INSL6, IRF1, IRF8, IRGM, ISG15, ITGAE, ITPR1, IVNS1ABP, JCHAIN, KCNF1, KDSR, KIF22, KIT, KLF9, KLHL6, KLK5, KLK6, KLK8, KYAT1, LAMA3, LAPTM5, LAT, LCN2, LCP2, LGALS9, LIG1, LOXL1, LPL, LRG1, LTBP4, LTF, LUM, LY6E, LY6S, LY86, LYZ, MAL, MAOB, MAT2A, MCM10, MCM5, MCM7, MEIS1, MEP1A, MFGE8, MGP, MIF, MLKL, MMP10, MMP12, MMP13, MMP3, MMP7, MMP9, MPEG1, MRGPRF, MRPS7, MTF1, MTHFD2, MYH11, MYL7, MYL9, MYLK, NAMPT, NCEH1, NCF4, NDN, NEDD9, NFIL3, NFKBIA, NFKBIZ, NMU, NOS2, NOX1, NR1I4, NUPR1, OAS2, OASL, OGN, OSMR, PAPSS2, PARP14, PCDH17, PCK1, PCP4L1, PCSK9, PDCD4, PDE4B, PDLIM3, PDZRN3, PER2, PFKP, PGLYRP1, PGM5, PHF11, PHLDA1, PIGP, PIGT, PILRA, PIM3, PITX2, PLA2G2A, PLA2G7, PLEKHA2, PLK1, PNPO, POU2AF1, PPARGC1A, PPP1R9A, PRC1, PRELP, PRKG2, PRLR, PRNP, PSAT1, PSMB10, PSMB8, PSMB9, PSMD2, PSME1, PTK6, PTPRC, RAMP1, RASD2, RASGRP1, RBM14, REG3G, REG4, RERG, RESP18, RETNLB, RGS1, RGS17, RGS5, RIPK3, RNASE4, RNASE6, RNF125, S100A11, S100A14, S100A16, S100A8, S100A9, S100G, SAMHD1, SCIN, SEC23B, SELENBP1, SELENOP, SEMA5A, SERPINA10, SERPINH1, SETD7, SGK1, SH3BP2, SH3KBP1, SHISA2, SIRPA, SLA, SLAMF8, SLC15A3, SLC20A1, SLC24A3, SLC26A3, SLC2A6, SLC30A1, SLC30A10, SLC34A2, SLC35E3, SLC37A1, SLC51B, SLC5A6, SLC5A9, SLC7A11, SLC7A9, SLPI, SMOX, SMPDL3B, SMPX, SMTN, SNX10, SOCS2, SOCS3, SPARC, SPARCL1, SPON2, SPRR1A, SRSF5, SST, ST3GAL6, ST6GAL1, ST6GALNAC2, STAT1, STIP1, STX11, SULT1A1, SULT1C2, SUN2, SYCN, SYNM, TAC1, TAGLN, TAP1, TAP2, TAPBPL, TCIRG1, TCOF1, TGM2, TGM3, TGOLN2, TIFA, TIMP3, TMEM25, TMSB10, TNFAIP2, TNFSF10, TNFSF13B, TNS1, TOX, TPM1, TRAFD1, TRIM15, TRIM31, TRIM40, TRPM6, TSC22D1, TSPAN12, TSPAN3, TTR, UBA7, UBD, UBE2C, UBE2M, UGT1A1, UGT1A10, UGT1A9, UHRF1, UPP1, USP18, USP2, VAV3, VCAM1, VDAC3, VIP, VKORC1, WARS1, WAS, WFDC12, WNK4, XDH, YPEL3, YWHAZ, ZAN, ZBP1, ZBTB2, ZC3H12A
